Gene lists read by software from the paper's tables and supplementary files (Rummagene). Names were converted to human gene symbols, whatever the organism studied; row order is not kept.

Genes (12): ADAM19, ADAM21, ADAM8, ADAM15, ADAM22, ADAM30, ADAM9, ADAM17, ADAM11, ADAM12, ADAM23, ADAM10
Column: fcell-11-1130823.nxml--ADAMs_family_members
Caption: activity, comprising ADAM8, ADAM9, ADAM10, ADAM12, ADAM15, ADAM17, ADAM19, ADAM20, ADAM21, ADAM28, and ADAM33 (**Table 2**)  ADAMs and their substrates fulfill multiple functionsADAM8Fibronectin Zack et al. (2009)CD30, TNF- a , L1, L-selectinADAM9ADAM10ADAM12ADAM13ADAM17ADAM19ADAM28ADAM33ADAM1ADAM2ADAM7ADAM11ADAM18ADAM22ADAM23ADAM29

Genes (15): ADAM29, ADAM23, ADAM10, ADAM12, ADAM22, ADAM18, ADAM19, ADAM17, ADAM7, ADAM9, ADAM8, ADAM28, ADAM33, ADAM11, ADAM2
Column: fcell-11-1130823.nxml--ADAMs

Paper: PMC9995898
